Paper: PMC5290319
Source: Rummagene, which extracts columns of genes from supplementary tables. Genes are given as human symbols even where the study used another organism, and not in the table's order.

Column: ncomms14114-s4.xlsx-Data_3a_-_Variant_reads-Unnamed_3; ncomms14114-s4.xlsx-Data_3b_-_Coverage-Unnamed_3
Caption: Supplementary Data 3Deep targeted sequencing data of subject Pam02. Number of reads covering the site of the variant
Genes (96): ABCA8, ABHD17A, ACTBL2, ADGRL4, ANKRD10, ARID1A, ARRB2, ARX, ASIC2, AVPR2, BCAS4, BNC2, BOC, BPNT2, BSPRY, CCDC74A, CEP120, CHN2, CHST9, CSMD3, DCHS2, DGKG, DMD, DNHD1, DOCK3, EPHB3, ERF, ESX1, FAM135B, FFAR3, FHDC1, FRY, FSTL4, GRIPAP1, HOXD11, IFNA7, ISLR2, KANSL1, KCNG4, KIF1B, KRAS, LILRB5, LRRC7, LRTM3, MAN1B1, MAP4K5, MARF1, MED14, MMP3, MORN1, MTRF1L, MYO5C, NELL2, OR10H4, OR4C3, OR51I2, OR8H3, PAX1, PAX4, PCDH12, PCDH15, PCDHB6, PIK3CD, PPIP5K2, PRSS3, PTCH2, PTHLH, PTN, PYY, RASGRF1, REST, RTN4, SAGE1, SDE2, SKOR2, SLC12A1, SLC25A29, SLC25A3, SLC6A4, SLFN13, SPATA2L, TAPBP, TAS2R46, THADA, TMEM164, TNPO3, TP53, TSHZ3, TTN, TWIST2, ZAN, ZIC3, ZNF28, ZNF283, ZNF518B, ZNF653

Column: ncomms14114-s3.xlsx-Data_2a_-_Variant_reads-Unnamed_3; ncomms14114-s3.xlsx-Data_2b_-_Coverage-Unnamed_3
Caption: Supplementary Data 2Deep targeted sequencing data of subject Pam01. Number of reads reporting the variant
Genes (140): A2M, AARS1, ABCA12, ACAP2, ADAM11, ANKRD30A, ARID4B, ARNT2, ARSA, ASAP1, B4GALNT1, C1orf122, CACNA1E, CARHSP1, CCDC166, CCDC181, CCDC63, CDC5L, CELSR2, CES4A, CHAT, CHCT1, CHDH, CLCN1, CNTN5, CNTNAP2, COL11A2, COL4A2, COL6A5, CSMD3, CYP26A1, DEPDC1, DGKI, DLG2, DLG5, DNAAF1, DNAH10, DPP6, EPS15, FAT4, FERMT1, FLRT3, FMOD, FOXP2, FPR1, GPR82, GRM8, HECW2, HOXC9, HSD17B6, IGFN1, IRX1, KCNMA1, KCNT1, KIF1A, KMT2C, KRAS, KRTAP10-8, KRTAP26-1, LCT, LENG8, LMTK3, LRRC45, LRTM3, LYNX1, MDGA2, MMP11, MMP9, MS4A15, MTMR12, MUC12, MUC16, MUC2, MUCL3, MYH14, NACAD, NCDN, NDST3, NFIA, NUP54, OBSCN, OR10J5, OR13C3, OR2M7, PENK, PER3, PIK3CG, PLA2R1, POLRMT, POTEF, PPP1R14C, PPP1R14D, PROS1, PRSS33, PTPN12, RAB3GAP2, RALGAPA2, RASGRP3, RBBP6, RBMXL3, RGS11, RNF126, RYR2, SCN4A, SCNN1B, SEMA3D, SEMA4D, SENP1, SH3BP1, SHC2, SLC38A10, SNX16, SOX5, SP100, SPINK7, SRD5A2, SRRM1, STAMBP, SULF1, TAS2R30, TBX15, TIPE1, TMEM121B, TPO, TTC5, UBE2S, UNC79, USP20, VPS13D, ZFPM2, ZMYND11, ZNF229, ZNF283, ZNF285, ZNF443, ZNF491, ZNF507, ZNF716, ZNF835, ZNF846

Column: ncomms14114-s2.xlsx-Data_1a_-_Variant_reads-Unnamed_3; ncomms14114-s2.xlsx-Data_1b_-_Coverage-Unnamed_3
Caption: Supplementary Data 1Deep targeted sequending data of subject Pam03. Number of reads reporting the variant
Genes (88): ADAMTS16, ADCY2, ADCY8, AGAP2, ANKRD30A, ATM, AVEN, BFSP2, BTN3A1, BUD13, C19orf81, C7orf57, CABIN1, CACNA1F, CALCRL, CDCP2, CDKAL1, CENPQ, CFHR3, DNAAF11, DNHD1, DOCK2, DUSP22, EHMT1, ELAVL4, EPS15L1, EVC2, FBXW10B, FER, FSHR, GALNT17, GAREM1, GGT1, H2BC5, HOXD11, HSF2BP, HTT, IGSF23, IMMP2L, JPH4, KCNN3, KCNS1, KCTD16, KLC2, KRAS, LRFN1, LSS, MAGEB6, MFN1, MINK1, MNAT1, MTUS1, MUC2, MYO1F, NBEAL1, NEK9, NISCH, NRP1, OR8H1, PAIP1, PAPOLB, PCDHGA11, PER1, PHGDH, PIWIL4, PLEKHG2, POTEA, PRAMEF1, PRKCB, PRPF39, PTPRT, SF3B3, SH3BP1, SLC18A3, SNX14, SP140, SRRM4, SUV39H1, SYT3, TBC1D10C, TRPV4, TTLL9, WDR19, ZNF142, ZNF285, ZNF43, ZNF700, ZNF846
